Paper: PMC10544673
Gene lists read by software from the paper's tables and supplementary files (Rummagene). Names were converted to human gene symbols, whatever the organism studied; row order is not kept.

Column: NIHMS1890542-supplement-Supplemental_Table_2.xlsx-Sheet1-Supplemental_Table_2-TMT-MS_identified_proteins_with_increased_tyrosine_phosphorylation_by_CDK4_6_inhibitors
Caption: receptor signaling pathway” was the top-ranked annotation group among increased tyrosine-phosphorylated proteins (Figure 4A; **Tables S2**)
Genes (104): ABI1, ABI2, ABL1, ACTB, ADD3, AMER1, ARHGEF6, ATP1A1, ATXN2L, CAPRIN1, CASC3, CD28, CD3E, CD3G, CD84, CDK1, CFL1, CLTC, CNN3, CR2, CTPS1, CWC22, DBNL, DCP1B, DCTN2, DHX36, DOCK2, DYRK1A, EEF1D, EIF3C, EIF3D, EIF4A3, ELMO1, EML4, ENO1, EPB41, ERBIN, EZR, FAM120A, FER, FYB1, FYN, G3BP1, G6PD, GAB2, GIT1, GOLGA3, GPSM2, GRXCR2, HCLS1, HGS, HNRNPH3, HSP90AB1, IQGAP1, ITGB1, ITK, LCK, LDHB, MAPK14, MARF1, MARK3, MCRIP1, MDH1, MKI67, MOB1B, MPZL1, NCAPG, NCK1, OPTN, PABPC1, PAG1, PARD3, PEBP1, PECAM1, PGK1, PKP4, PLCG1, POF1B, PPP1R18, PPP2R5D, PRAG1, PSMA2, PTK2B, PTPN11, PTPN6, RPL10A, RPL15, RPL23, RPL4, RPS16, SHC1, SIT1, SLC9A1, SND1, SSBP1, STAM, TLN1, TRA2A, TUBA1B, USP14, VARS1, VIM, ZAP70, ZNF638

Column: NIHMS1890542-supplement-Supplemental_Table_4.xlsx-Sheet1-Supplemental_Table_4-TMT-MS_identified_PTPs_regulated_by_CDK4_6_inhibitors
Caption: PTPs displayed decreased phosphorylation at CDK-dependent S/TP sites upon treatment with palbociclib (Figures 4B; **Table S4**)
Genes (5): PPM1D, PTPN1, PTPN2, PTPRA, PTPRU
